Source: Rummagene, which extracts columns of genes from supplementary tables. Genes are given as human symbols even where the study used another organism, and not in the table's order.

Genes (7): MKLN1, TEP1, NHS, ERBB2, COMMD4, ZFHX3, AKAP11
Column: genes-10-00749.nxml--Day_13
Caption: samples from pregnant compared to non-pregnant mares was Hook Microtubule Tethering Protein 1 (HOOK1). **Table 3**  Top 10 annotated transcript fold changes for days nine, 11, and 13 in equine endometriumTranscriptACOX1MBOAT2YWHAZZBTB37TTC28MTMR2ULK2MSI2KANK2NACC2

Genes (10): NACC2, ULK2, MSI2, MBOAT2, YWHAZ, KANK2, TTC28, MTMR2, ZBTB37, ACOX1
Column: genes-10-00749.nxml--Unnamed_6

Genes (7): HIP1, USP42, TTC28, ACOX1, SORBS3, SERPINB9, DOCK1
Column: genes-10-00749.nxml--Unnamed_8

Genes (13): SORBS3, ACOX1, DOCK1, HIP1, TTC28, LARS1, PHRF1, KDM7A, SLC25A25, SERPINB9, USP42, CCDC181, ATRX
Column: genes-10-00749.nxml--Unnamed_10

Genes (10): GOLGB1, PPP6R2, TTBK2, USF3, HOOK1, PFKFB3, PIGM, FCSK, SSH2, AKAP11
Column: genes-10-00749.nxml--Day_9

Genes (10): MBOAT2, TMEM181, NF1, PHC3, NFAT5, PRKAA2, PTPN4, TRANK1, STX3, TLL1
Column: genes-10-00749.nxml--Unnamed_3

Paper: PMC6826732
